Paper: PMC9187122
Source: Rummagene, which extracts columns of genes from supplementary tables. Genes are given as human symbols even where the study used another organism, and not in the table's order.

Column: pone.0268547.s001.docx-2-Protein
Caption: Variables were continuous (n = 83) or categorical (n = 102). S1 Table in **S1 File**  Supplemental material.(DOCX)  Click here for additional data file
Genes (24): ACVRL1 CCL19 CD38 CD5 CDCP1 CLEC10A DNER DPP4 DRAXIN EPHB6 HGF IGFBP3 KITLG KYNU MSR1 NAAA RSPO1 SCARB2 SLAMF1 TIE1 TNF TNFSF14 TUBGCP5 UMOD

Column: pone.0268547.s001.docx-3-Protein
Caption: Variables were continuous (n = 83) or categorical (n = 102). S1 Table in **S1 File**  Supplemental material.(DOCX)  Click here for additional data file
Genes (14): ACVRL1 CCL19 CD38 CX3CL1 EPHB6 KITLG KYNU LTBP2 MSR1 RSPO1 SCARB2 SMOC2 SPOCK1 TNF

Column: pone.0268547.s001.docx-4-Protein
Caption: Variables were continuous (n = 83) or categorical (n = 102). S1 Table in **S1 File**  Supplemental material.(DOCX)  Click here for additional data file
Genes (8): CLEC10A DNER DPP4 KYNU NAAA TIE1 TNFSF14 TUBGCP5

Column: pone.0268547.s001.docx-5-Protein
Caption: Variables were continuous (n = 83) or categorical (n = 102). S1 Table in **S1 File**  Supplemental material.(DOCX)  Click here for additional data file
Genes (20): ACVRL1 CCL19 CTSC DNER DPP4 DRAXIN ENG EPHB6 HGF IGFBP3 KITLG KYNU MET MSR1 NAAA OSM PLA2G7 SCARB2 TIE1 TNXB

Column: pone.0268547.s001.docx-6-Protein
Caption: Variables were continuous (n = 83) or categorical (n = 102). S1 Table in **S1 File**  Supplemental material.(DOCX)  Click here for additional data file
Genes (7): AOC3 DPP4 IGFBP3 OSM TIE1 TUBGCP5 UMOD

Column: pone.0268547.s001.docx-7-Protein
Caption: Variables were continuous (n = 83) or categorical (n = 102). S1 Table in **S1 File**  Supplemental material.(DOCX)  Click here for additional data file
Genes (49): ACVRL1 CCL11 CCL19 CD38 CD40 CD5 CDCP1 CDH3 CDH6 CLEC10A CRTAM DDR1 DRAXIN EDA2R EFNA4 EPHB6 EZR FLRT2 GZMA HGF ICAM1 IGFBP3 IL10 IL18 KYNU LAYN MSR1 NAAA NBL1 NCAN OSM PLXNB1 QPCT SCARA5 SCARB2 SIGLEC1 SLAMF1 SMOC2 TIMD4 TNF TNFRSF12A TNFRSF21 TNFRSF9 TNFSF14 TSLP UMOD UNC5C VEGFA VWC2
